Source: Rummagene, which extracts columns of genes from supplementary tables. Genes are given as human symbols even where the study used another organism, and not in the table's order.

Genes (9): OR2T4, PRR21, MUC3A, TMEM247, PRB3, NDUFV2, SRA1, PRIM2, ZNF93
Column: jmedgenet-2020-107383supp002.xlsx-Supplementary_Table_xx-Gene_refGene

Genes (6): PRB3, NDUFV2, PRIM2, SRA1, ZNF93, OR2T4
Column: jmedgenet-2020-107383supp002.xlsx-Supplementary_Table_xx-Gene_ensGene

Paper: PMC8961761
